Paper: PMC11675721
Source: Rummagene, which extracts columns of genes from supplementary tables. Genes are given as human symbols even where the study used another organism, and not in the table's order.

Column: ijms-25-13274.nxml-Table_1-Protein_Name
Genes (7): NIPA1, SLC41A2, SLC41A3, TRPM6, TRPM7, SLC41A1, CNNM2

Column: ijms-25-13274.nxml-Table_2-Gene
Genes (12): MAGT1, NIPA1, YWHAZ, SLC41A3, CNNM2, TRPM7, SLC41A1, TRPM6, SLC41A2, ACTB, GAPDH, TUSC3
